Source: Rummagene, which extracts columns of genes from supplementary tables. Genes are given as human symbols even where the study used another organism, and not in the table's order.

Genes (529): AACS, ABCA1, ABCA5, ABHD5, ACE2, ACO2, ACP1, ACP6, ACSL5, ADAD1, ADAM33, ADAMTS14, ADCY4, ADD1, ADGRD1, ADGRF1, ADGRF5, AFMID, AFTPH, AGER, AGR2, AKAP1, AKAP8L, ALDOB, ALPK3, ANKRD13B, ANKRD6, ANO5, ANXA7, AP1G2, AQP8, ARFGEF2, ARHGAP20, ARHGAP21, ARHGAP32, ARHGDIB, ARHGEF37, ARMC8, ASAP1, ASB11, ASB4, ATE1, ATG16L1, ATP11C, ATP13A4, ATXN2, AURKB, AXL, B4GALT7, BACE2, BACH1, BAG6, BAHD1, BBS10, BCL2L15, BCOR, BICC1, BIRC2, BMAL1, BRDT, BRF2, BZW1, C10orf90, C14orf39, C7, C9, CAMKMT, CAMTA1, CAMTA2, CAPRIN1, CASP8AP2, CAVIN2, CC2D2A, CCDC158, CCDC171, CCDC88C, CCDC89, CD44, CDCP1, CDH15, CDH4, CDON, CEP164, CEP250, CEP350, CERS3, CFI, CH25H, CHAT, CHST15, CIB2, CIZ1, CLCC1, CLCN1, CLEC4E, CLIP2, CLPB, CLTRN, CNDP1, CNOT12, CNTNAP4, COL12A1, COL15A1, COL22A1, COL27A1, COL6A6, COLGALT1, COQ8A, CORO1A, COX4I2, CPN2, CPPED1, CPTP, CRACR2B, CREB3L4, CRIM1, CRTAM, CSMD2, CSRP3, CTC1, CTSS, CUL9, CUX2, CWC25, CYP20A1, DAAM2, DAPK1, DCLRE1A, DDAH1, DDX1, DDX18, DDX47, DENND4A, DEPDC7, DGKE, DNAJA3, DNAJC21, DOP1A, DPH7, DRC9, DSC3, DSG3, DSP, ECPAS, EDF1, EEIG2, EFCAB5, EFCAB6, EFS, EGFLAM, EHBP1, EHBP1L1, EIF4G3, ENGASE, EPB42, EPSTI1, ERMARD, ERN2, ESCO1, ETS2, EVC, EVPL, F2RL1, FAABTP, FAAP100, FADS1, FAF2, FAM120B, FAM163A, FANCM, FBH1, FBXO24, FCHO1, FIRRM, FITM1, FLVCR2, FNDC8, FOXRED2, FRAS1, FREM2, FRRS1L, FSD1L, FTSJ3, FURIN, FUS, FYCO1, GAB1, GARRE1, GATAD2A, GDAP2, GMPS, GNL1, GNRHR, GPAT2, GPKOW, GPR55, GPRC5C, GRIP2, GRK3, GRK6, GSTO2, HABP2, HADHA, HAO2, HCAR1, HECW1, HFM1, HGFAC, HKDC1, HOGA1, HORMAD1, HSPA12A, HSPG2, IBA57, IBTK, ICA1, ICE1, IFT74, IGSF11, IKZF1, IL12RB1, IL23R, IQGAP2, ISG20L2, ITFG1, IWS1, JAK2, JAM3, KANK2, KBTBD12, KCNA1, KCNH3, KCNJ11, KCNK6, KCTD19, KHK, KIAA0319L, KIF20B, KIF23, KLF11, KNDC1, KSR1, L1CAM, LAMA2, LAMA3, LAMB1, LAMP1, LANCL2, LAP3, LBR, LCMT2, LIG1, LIPC, LLGL1, LMBRD2, LNPEP, LPCAT3, LRP11, LRRC45, LRRC8E, LRRCC1, LYST, M1AP, MAK, MAMDC4, MANEA, MAP3K5, MAP6, MAP7D2, MASP1, MAST4, MBNL3, MC4R, MCM2, MDGA1, ME2, MEI1, MEP1A, MFSD11, MFSD2A, MIMS2, MMRN1, MOG, MOGS, MORC3, MPHOSPH9, MPIG6B, MPP7, MPZL1, MPZL2, MRGPRF, MROH2B, MRPS9, MSH4, MTG2, MTRES1, MYL1, MYLK, MYOM1, MYT1, NAALADL1, NBAS, NECTIN2, NELL1, NFIL3, NFXL1, NGLY1, NID2, NMNAT3, NMS, NOS2, NR4A1, NRAP, NRDE2, NRROS, NTSR1, NUP205, NUP210L, NUSAP1, NYAP2, OGDHL, OSBPL11, OXCT1, OXSR1, PACC1, PACS1, PAPPA, PARP12, PAXBP1, PCED1A, PCGF1, PDE1A, PDE4A, PELP1, PFAS, PGAP6, PHF3, PIAS4, PICALM, PKHD1, PKHD1L1, PKLR, PLA2G4E, PLCH1, PLEKHB1, PLEKHH1, PLIN4, PLIN5, PLOD2, PMPCA, PNPLA6, PPEF1, PPL, PPP6R1, PRDM10, PRKG2, PRPSAP2, PRRC2B, PRRC2C, PRSS23, PTCD3, PTDSS1, PTK7, PTPN23, PTPN4, PTPRZ1, RADX, RAI14, RANBP3L, RAPGEF1, RAPGEF4, RAPH1, RASSF7, RBM15, RBM33, RBM47, RBPJL, RELN, RERE, REV3L, RFWD3, RGS9, RNF139, RPGR, RPP40, RSRC1, RUFY4, RUNX3, SAMTOR, SCG3, SCML4, SCN4A, SDCBP2, SDK1, SDR42E1, SEC14L3, SEC16A, SEMA3E, SERBP1, SERPINB10, SERPINB5, SFR1, SFTPD, SH2D3C, SI, SIPA1L1, SKAP2, SLC11A1, SLC12A5, SLC13A2, SLC22A14, SLC25A12, SLC27A2, SLC27A6, SLC28A1, SLC2A10, SLC38A12, SLC38A7, SLC39A4, SLC39A6, SLC39A9, SLC3A1, SLC44A2, SLC4A4, SLC6A14, SLC6A6, SLC7A11, SLC9A9, SLU7, SMARCC1, SMIM20, SMOC1, SORL1, SORT1, SPACA3, SPAG17, SPATS1, SPINDOC, SPRY1, SQSTM1, SRD5A3, SRPRA, ST14, ST6GAL2, STAB2, STAC, STAC3, STRAP, SUGP2, SURF1, SUV39H1, SYNE3, TANC2, TBL3, TBXT, TCAIM, TCHP, TDRD1, TDRD6, TECPR2, TEFM, TELO2, TFCP2L1, TFR2, TGFB1, TGM2, THBS2, THEM5, TLR6, TMBIM1, TMCO2, TMEM131, TMEM184B, TMEM255B, TMEM38B, TMEM45B, TNFSF13B, TOB2, TOM1, TOP2B, TOPBP1, TPCN2, TPX2, TRAPPC9, TRIM29, TRPC5, TSC1, TSHZ2, TSLIG1, TTBK1, TTC21B, TTC27, TTC38, TUBGCP6, UBAC1, UBASH3A, UBE3A, UBXN2B, UGGT1, ULK2, UNC45B, UPK3B, USP30, USP44, USP50, UTP25, VEGFC, VIPR1, VRK3, VSIG1, VWA5B2, WDFY4, WDR3, WDR35, WWC1, XKR7, ZBTB18, ZFAND4, ZFC3H1, ZNF202, ZNF397, ZNF512B, ZNF541, ZNF593, ZNF606, ZNF608, ZNF622, ZNF791, ZPBP
Column: mmc5.xlsx-Table_S4-Unnamed_41

Genes (757): AACS, AAGAB, AARS2, ABCD3, ABCD4, ABHD11, ABHD5, ABI2, ABRAXAS2, ABTB2, ACE2, ACER2, ACER3, ACKR2, ACP3, ADAM33, ADAMTS12, ADAR, ADCYAP1R1, ADD1, ADGRE5, ADGRG1, ADH4, AGRN, AGTPBP1, AHSG, AIFM2, AIPL1, AK8, AKAP13, ALDH9A1, ALG8, ALPK3, ALPL, ANGEL1, ANGPT4, ANGPTL6, ANKEF1, ANKRD11, ANKRD12, ANKRD60, ANO2, ANO6, ANTXR1, AOAH, AP4E1, APOH, AR, ARFGAP2, ARHGAP17, ARHGAP21, ARHGAP31, ARHGEF12, ARID2, ARID4B, ARSA, ARV1, ARVCF, ASB1, ASB10, ASB16, ASPHD1, ASTN1, ASTN2, ATG2B, ATG4B, ATL3, ATOSA, ATP10B, ATP7A, ATP7B, ATR, B4GALNT3, BAIAP2, BCL9, BDKRB2, BICD2, BLMH, BLOC1S2, BLZF1, BMAL2, BMS1, BRD1, BSDC1, C10orf90, C11orf24, C19orf38, C22orf23, C2CD3, C5, C7, CACNA1E, CACNA1F, CAGE1, CAMSAP1, CAMTA1, CAPNS1, CARD10, CASP8AP2, CAST, CBLC, CC2D1A, CC2D2A, CCDC127, CCDC171, CCDC28B, CCDC77, CCDC78, CCN4, CCN5, CCP110, CCR5, CCR9, CD69, CDC42BPB, CDH15, CDH17, CDH20, CDH22, CDH24, CDH4, CDR2L, CDYL2, CEP120, CER1, CERK, CFAP210, CFAP53, CFAP77, CFI, CFTR, CHCHD6, CHD6, CHFR, CHGA, CHM, CHRD, CHRM5, CIAO3, CIAPIN1, CIMAP1D, CINP, CLCN1, CLK1, CLMN, CLOCK, CLRN2, CMC1, CMKLR1, CMPK2, CNGA1, CNOT4, CNTRL, COG3, COL15A1, COL16A1, COL20A1, COL22A1, COL4A6, COQ6, CORO2A, CPN2, CPSF1, CPT2, CROCC, CRYBG1, CSF1R, CTH, CUBN, CUL9, CUX2, CX3CR1, CXCL17, CYB561, CYB561A3, CYP1B1, CYP2R1, CYREN, D2HGDH, DCAF1, DCHS1, DCLRE1A, DCUN1D3, DDX10, DDX24, DDX56, DEAF1, DEF6, DEGS2, DELE1, DENND4A, DHX40, DHX9, DICER1, DISP1, DLEC1, DLGAP5, DMAC2L, DMP1, DNAI1, DNAJB9, DNAJC1, DNAJC12, DNTT, DNTTIP2, DOK1, DOK6, DOP1B, DPH2, DPYS, DPYSL4, DSC2, DSG3, DSTYK, ECD, ECM1, EEF2K, EEPD1, EFCAB7, EFNA1, EGFR, EHBP1, EHMT1, EIF2AK4, EIF2B4, ELF3, ELOVL6, EML4, ENPEP, ENTR1, EP300, EPHA1, EPHA4, EPHX2, EPHX3, EPHX4, EPM2A, ERMARD, ERN1, ERP44, ESF1, ESYT1, ESYT2, ESYT3, EVPL, EXO1, EXOC7, EXOC8, F2R, F8, FADS2, FAM120B, FAM185A, FAM222B, FANK1, FAR2, FAT2, FBXO47, FBXO8, FCHO2, FCSK, FDXR, FER1L6, FGA, FGD6, FHL5, FKBP15, FLT3, FNDC7, FOXI1, FRAS1, FRRS1L, FRY, FSHR, FYRD1, GAB3, GANAB, GDNF, GFPT1, GFRA2, GLE1, GMEB2, GMPR, GNL3L, GNPAT, GOLPH3L, GP2, GPATCH1, GPATCH3, GPR151, GPR161, GPR4, GPR50, GPRC5A, GPX5, GPX7, GRB14, GRHL2, GRID2IP, GRIP1, GRM1, GRM4, GRM8, GSN, GTF3C1, GUCY2C, GYS1, HACL2, HARS1, HASPIN, HCAR1, HCN1, HELB, HELZ, HEPH, HHATL, HINFP, HLA-DMA, HLTF, HOXD12, HPS3, HRH3, HSP90B1, HTT, HUWE1, IARS1, IFFO1, IKBKG, IKZF5, IL12B, IL22RA1, IMMP1L, ING5, INPP4B, INPP5D, INSR, INTS2, INTS5, IQGAP1, IQGAP3, ITGA11, ITGAE, ITIH5, ITPR2, JADE3, JAM2, JARID2, KANSL1L, KATNAL2, KCNA10, KCNJ9, KCNMB1, KGD4, KHDRBS3, KHK, KIF19, KL, KLHDC8B, KLHL29, KLHL30, KLHL31, KLK10, KLK5, KNDC1, LAMA1, LAMA3, LAMA4, LAMC3, LARS1, LDLR, LGSN, LHX9, LIN28B, LIPA, LIPG, LIPH, LLGL1, LMAN1, LNPEP, LPGAT1, LRCH3, LRP1, LRR1, LRRC3C, LRRC8E, LRWD1, LSG1, LUZP1, LYST, MANEA, MAP3K14, MAP4K5, MASP1, MBOAT4, MCC, MCM3AP, MCM8, MCTP2, MECR, MED13, MEGF6, MELTF, MEP1A, MERTK, MINDY1, MINDY3, MOV10L1, MPO, MREG, MRGPRF, MROH2B, MRPL1, MRPS18A, MRTFB, MTMR12, MTO1, MXD3, MYBPC1, MYBPC2, MYH9, MYO18B, MYO1H, MYOM2, MYRF, MYT1, NADSYN1, NASP, NAV3, NBAS, NBEAL2, NCAPD2, NCAPD3, NCLN, NCOA2, NDC1, NDUFA10, NDUFB5, NDUFS3, NEDD9, NEIL3, NETO1, NFAT5, NFKBIA, NGEF, NID1, NIN, NIPAL4, NLRX1, NME7, NME9, NOBOX, NOC3L, NOD1, NOTCH2, NPHP1, NRIP1, NRP1, NRP2, NSUN4, NTMT1, NUB1, NUDT5, NUP133, NUP160, OGDHL, OIP5, OLFM2, OSBPL2, OSBPL7, OTUD7B, OXLD1, P2RX7, PACSIN1, PAN3, PAPPA2, PARD6B, PATJ, PATL1, PAXX, PCSK1N, PCSK6, PDCD11, PEAR1, PEF1, PELP1, PEX26, PEX5, PGAM2, PHEX, PHF2, PHF20, PHF20L1, PHF24, PHF3, PHLPP2, PIEZO2, PIGV, PIK3CD, PIMREG, PIP4P1, PITPNC1, PKNOX1, PLA2G4E, PLA2G4F, PLCB4, PLCD4, PLCXD2, PLD2, PLEKHG2, PLEKHG6, PLEKHS1, PLIN4, PLTP, PNLIP, PNMT, PNPLA6, POLDIP3, POMGNT2, POU2AF3, PPFIA4, PPIL2, PPL, PPP1R15A, PPP1R16A, PPP1R37, PPRC1, PPWD1, PRAG1, PREB, PREX1, PRKAG3, PRLH, PROK1, PROS1, PROSER1, PRR14L, PRSS23, PSD3, PTAR1, PTBP3, PTCH2, PTCHD4, PTPN23, PTPRE, PTPRJ, PTPRK, PTX3, PUS10, QTGAL, RAB3GAP2, RABL6, RACGAP1, RANBP3L, RB1CC1, RBFA, RBMX2, RBP3, RCBTB2, RET, RFC5, RFWD3, RGS8, RGS9BP, RHOBTB1, RIMBP2, RIOK3, RIPK4, RNF17, ROBO2, ROS1, RPGRIP1L, RRP1, RSRC1, RTN3, RUSF1, SARDH, SART3, SAXO1, SCAMP3, SCN10A, SCN1A, SCNN1G, SCTR, SDK1, SDR39U1, SEC14L3, SEC16A, SEMA4D, SEMA6A, SEMA6D, SEMA7A, SERAC1, SETD1B, SEZ6L2, SGIP1, SGSH, SH2D3C, SH3BP4, SHARPIN, SIGLEC1, SIPA1L2, SLC13A4, SLC15A1, SLC15A4, SLC16A3, SLC16A9, SLC1A1, SLC23A3, SLC25A16, SLC25A24, SLC27A2, SLC28A1, SLC34A1, SLC35B3, SLC37A3, SLC39A8, SLC3A1, SLC45A1, SLC4A11, SLC5A8, SLC60A1, SLC8A3, SLC9A6, SLMAP, SMAD1, SMPD1, SNAPC2, SNX21, SNX8, SPICE1, SPOCD1, SPRY1, SPTBN1, SPTLC3, SPTY2D1, SRP68, SSC4D, ST3GAL1, STARD8, STING1, STK16, STXBP4, SUCO, SUN2, SWT1, SYNE3, SYT16, SYT5, TAC1, TAF1C, TAF5L, TAMM41, TAPBP, TAPBPL, TARBP1, TAT, TBC1D15, TBC1D17, TBC1D20, TBCB, TERB2, TEX14, TFF2, THEMIS2, THY1, TIMELESS, TIPRL, TMC4, TMC8, TMEM120B, TMEM131, TMEM79, TMX1, TNFAIP6, TNFRSF19, TOMM34, TONSL, TOP3B, TOPBP1, TOPORS, TOX2, TPCN2, TPD52L2, TPR, TRAFD1, TRANK1, TRAPPC12, TRHR, TRIM29, TRIO, TRPM7, TSC22D1, TSC22D2, TSLIG3C, TSPAN6, TTC8, TTF2, TUBGCP5, TUBGCP6, TXNDC9, UBAP2, UBN2, UBXN2A, UHMK1, UMODL1, UNC5C, UNC5CL, USP50, USP6NL, UTP20, UVSSA, VAV3, VIPR2, VRK3, VSTM2A, VTCN1, VTN, VWA7, WAS, WDR11, WDR3, WDR43, WDR7, WDR81, WDSUB1, WFIKKN1, XCR1, XDH, XPNPEP1, XRCC1, XRCC2, XRN1, XRN2, XYLT2, YIF1A, YTHDC1, ZBTB4, ZBTB6, ZC3H11D, ZC3H13, ZC3H3, ZCCHC2, ZFAND2A, ZMYM5, ZNF142, ZNF182, ZNF23, ZNF236, ZNF335, ZNF512B, ZNF526, ZNF541, ZNF655, ZNF667, ZNF692, ZNF699, ZZZ3
Column: mmc5.xlsx-Table_S4-Unnamed_45

Genes (758): AACS, AAGAB, AARS2, ABCD3, ABCD4, ABHD11, ABHD5, ABI2, ABRAXAS2, ABTB2, ACE2, ACER2, ACER3, ACKR2, ACP3, ACTL10, ADAM33, ADAMTS12, ADAR, ADCYAP1R1, ADD1, ADGRE5, ADGRG1, ADH4, AGRN, AGTPBP1, AHSG, AIFM2, AIPL1, AK8, AKAP13, ALDH9A1, ALG8, ALPK3, ALPL, ANGEL1, ANGPT4, ANGPTL6, ANKEF1, ANKRD11, ANKRD12, ANKRD60, ANO2, ANO6, ANTXR1, AOAH, AP4E1, APOH, AR, ARFGAP2, ARHGAP17, ARHGAP21, ARHGAP31, ARHGEF12, ARID2, ARID4B, ARSA, ARV1, ARVCF, ASB1, ASB10, ASB16, ASPHD1, ASTN1, ASTN2, ATG2B, ATG4B, ATL3, ATOSA, ATP10B, ATP7A, ATP7B, ATR, B4GALNT3, BAIAP2, BCL9, BDKRB2, BICD2, BLMH, BLOC1S2, BLZF1, BMAL2, BMS1, BRD1, BSDC1, C10orf90, C11orf24, C19orf38, C22orf23, C2CD3, C5, C7, CACNA1E, CACNA1F, CAGE1, CAMSAP1, CAMTA1, CAPNS1, CARD10, CASP8AP2, CAST, CBLC, CC2D1A, CC2D2A, CCDC127, CCDC171, CCDC28B, CCDC77, CCDC78, CCN4, CCN5, CCP110, CCR5, CCR9, CD69, CDC42BPB, CDH15, CDH17, CDH20, CDH22, CDH24, CDH4, CDR2L, CDYL2, CEP120, CER1, CERK, CFAP210, CFAP53, CFAP77, CFI, CFTR, CHCHD6, CHD6, CHFR, CHGA, CHM, CHRD, CHRM5, CIAO3, CIAPIN1, CIMAP1D, CINP, CLCN1, CLK1, CLMN, CLOCK, CLRN2, CMC1, CMKLR1, CMPK2, CNGA1, CNOT4, CNTRL, COG3, COL15A1, COL16A1, COL20A1, COL22A1, COL4A6, COQ6, CORO2A, CPN2, CPSF1, CPT2, CROCC, CRYBG1, CSF1R, CTH, CUBN, CUL9, CUX2, CX3CR1, CXCL17, CYB561, CYB561A3, CYP1B1, CYP2R1, CYREN, D2HGDH, DCAF1, DCHS1, DCLRE1A, DCUN1D3, DDX10, DDX24, DDX56, DEAF1, DEF6, DEGS2, DELE1, DENND4A, DHX40, DHX9, DICER1, DISP1, DLEC1, DLGAP5, DMAC2L, DMP1, DNAI1, DNAJB9, DNAJC1, DNAJC12, DNTT, DNTTIP2, DOK1, DOK6, DOP1B, DPH2, DPYS, DPYSL4, DSC2, DSG3, DSTYK, ECD, ECM1, EEF2K, EEPD1, EFCAB7, EFNA1, EGFR, EHBP1, EHMT1, EIF2AK4, EIF2B4, ELF3, ELOVL6, EML4, ENPEP, ENTR1, EP300, EPHA1, EPHA4, EPHX2, EPHX3, EPHX4, EPM2A, ERMARD, ERN1, ERP44, ESF1, ESYT1, ESYT2, ESYT3, EVPL, EXO1, EXOC7, EXOC8, F2R, F8, FADS2, FAM120B, FAM185A, FAM222B, FANK1, FAR2, FAT2, FBXO47, FBXO8, FCHO2, FCSK, FDXR, FER1L6, FGA, FGD6, FHL5, FKBP15, FLT3, FNDC7, FOXI1, FRAS1, FRRS1L, FRY, FSHR, FYRD1, GAB3, GANAB, GDNF, GFPT1, GFRA2, GLE1, GMEB2, GMPR, GNL3L, GNPAT, GOLPH3L, GP2, GPATCH1, GPATCH3, GPR151, GPR161, GPR4, GPR50, GPRC5A, GPX5, GPX7, GRB14, GRHL2, GRID2IP, GRIP1, GRM1, GRM4, GRM8, GSN, GTF3C1, GUCY2C, GYS1, HACL2, HARS1, HASPIN, HCAR1, HCN1, HELB, HELZ, HEPH, HHATL, HINFP, HLA-DMA, HLTF, HOXD12, HPS3, HRH3, HSP90B1, HTT, HUWE1, IARS1, IFFO1, IKBKG, IKZF5, IL12B, IL22RA1, IMMP1L, ING5, INPP4B, INPP5D, INSR, INTS2, INTS5, IQGAP1, IQGAP3, ITGA11, ITGAE, ITIH5, ITPR2, JADE3, JAM2, JARID2, KANSL1L, KATNAL2, KCNA10, KCNJ9, KCNMB1, KGD4, KHDRBS3, KHK, KIF19, KL, KLHDC8B, KLHL29, KLHL30, KLHL31, KLK10, KLK5, KNDC1, LAMA1, LAMA3, LAMA4, LAMC3, LARS1, LDLR, LGSN, LHX9, LIN28B, LIPA, LIPG, LIPH, LLGL1, LMAN1, LNPEP, LPGAT1, LRCH3, LRP1, LRR1, LRRC3C, LRRC8E, LRWD1, LSG1, LUZP1, LYST, MANEA, MAP3K14, MAP4K5, MASP1, MBOAT4, MCC, MCM3AP, MCM8, MCTP2, MECR, MED13, MEGF6, MELTF, MEP1A, MERTK, MINDY1, MINDY3, MOV10L1, MPO, MREG, MRGPRF, MROH2B, MRPL1, MRPS18A, MRTFB, MTMR12, MTO1, MXD3, MYBPC1, MYBPC2, MYH9, MYO18B, MYO1H, MYOM2, MYRF, MYT1, NADSYN1, NASP, NAV3, NBAS, NBEAL2, NCAPD2, NCAPD3, NCLN, NCOA2, NDC1, NDUFA10, NDUFB5, NDUFS3, NEDD9, NEIL3, NETO1, NFAT5, NFKBIA, NGEF, NID1, NIN, NIPAL4, NLRX1, NME7, NME9, NOBOX, NOC3L, NOD1, NOTCH2, NPHP1, NRIP1, NRP1, NRP2, NSUN4, NTMT1, NUB1, NUDT5, NUP133, NUP160, OGDHL, OIP5, OLFM2, OSBPL2, OSBPL7, OTUD7B, OXLD1, P2RX7, PACSIN1, PAN3, PAPPA2, PARD6B, PATJ, PATL1, PAXX, PCSK1N, PCSK6, PDCD11, PEAR1, PEF1, PELP1, PEX26, PEX5, PGAM2, PHEX, PHF2, PHF20, PHF20L1, PHF24, PHF3, PHLPP2, PIEZO2, PIGV, PIK3CD, PIMREG, PIP4P1, PITPNC1, PKNOX1, PLA2G4E, PLA2G4F, PLCB4, PLCD4, PLCXD2, PLD2, PLEKHG2, PLEKHG6, PLEKHS1, PLIN4, PLTP, PNLIP, PNMT, PNPLA6, POLDIP3, POMGNT2, POU2AF3, PPFIA4, PPIL2, PPL, PPP1R15A, PPP1R16A, PPP1R37, PPRC1, PPWD1, PRAG1, PREB, PREX1, PRKAG3, PRLH, PROK1, PROS1, PROSER1, PRR14L, PRSS23, PSD3, PTAR1, PTBP3, PTCH2, PTCHD4, PTPN23, PTPRE, PTPRJ, PTPRK, PTX3, PUS10, QTGAL, RAB3GAP2, RABL6, RACGAP1, RANBP3L, RB1CC1, RBFA, RBMX2, RBP3, RCBTB2, RET, RFC5, RFWD3, RGS8, RGS9BP, RHOBTB1, RIMBP2, RIOK3, RIPK4, RNF17, ROBO2, ROS1, RPGRIP1L, RRP1, RSRC1, RTN3, RUSF1, SARDH, SART3, SAXO1, SCAMP3, SCN10A, SCN1A, SCNN1G, SCTR, SDK1, SDR39U1, SEC14L3, SEC16A, SEMA4D, SEMA6A, SEMA6D, SEMA7A, SERAC1, SETD1B, SEZ6L2, SGIP1, SGSH, SH2D3C, SH3BP4, SHARPIN, SIGLEC1, SIPA1L2, SLC13A4, SLC15A1, SLC15A4, SLC16A3, SLC16A9, SLC1A1, SLC23A3, SLC25A16, SLC25A24, SLC27A2, SLC28A1, SLC34A1, SLC35B3, SLC37A3, SLC39A8, SLC3A1, SLC45A1, SLC4A11, SLC5A8, SLC60A1, SLC8A3, SLC9A6, SLMAP, SMAD1, SMPD1, SNAPC2, SNX21, SNX8, SPICE1, SPOCD1, SPRY1, SPTBN1, SPTLC3, SPTY2D1, SRP68, SSC4D, ST3GAL1, STARD8, STING1, STK16, STXBP4, SUCO, SUN2, SWT1, SYNE3, SYT16, SYT5, TAC1, TAF1C, TAF5L, TAMM41, TAPBP, TAPBPL, TARBP1, TAT, TBC1D15, TBC1D17, TBC1D20, TBCB, TERB2, TEX14, TFF2, THEMIS2, THY1, TIMELESS, TIPRL, TMC4, TMC8, TMEM120B, TMEM131, TMEM79, TMX1, TNFAIP6, TNFRSF19, TOMM34, TONSL, TOP3B, TOPBP1, TOPORS, TOX2, TPCN2, TPD52L2, TPR, TRAFD1, TRANK1, TRAPPC12, TRHR, TRIM29, TRIO, TRPM7, TSC22D1, TSC22D2, TSLIG3C, TSPAN6, TTC8, TTF2, TUBGCP5, TUBGCP6, TXNDC9, UBAP2, UBN2, UBXN2A, UHMK1, UMODL1, UNC5C, UNC5CL, USP50, USP6NL, UTP20, UVSSA, VAV3, VIPR2, VRK3, VSTM2A, VTCN1, VTN, VWA7, WAS, WDR11, WDR3, WDR43, WDR7, WDR81, WDSUB1, WFIKKN1, XCR1, XDH, XPNPEP1, XRCC1, XRCC2, XRN1, XRN2, XYLT2, YIF1A, YTHDC1, ZBTB4, ZBTB6, ZC3H11D, ZC3H13, ZC3H3, ZCCHC2, ZFAND2A, ZMYM5, ZNF142, ZNF182, ZNF23, ZNF236, ZNF335, ZNF512B, ZNF526, ZNF541, ZNF655, ZNF667, ZNF692, ZNF699, ZZZ3
Column: mmc5.xlsx-Table_S4-Unnamed_46

Genes (423): ABCA1, ABCA12, ABCB8, ABCG5, ACAA2, ACTN2, ADAM28, ADAM33, ADCY10, ADGRE1, ADGRG6, ADNP2, ADSS2, AGXT2, AHCYL2, AHI1, AKAP10, AKAP6, ALDH3A1, ALDH3A2, ANGPTL1, ANO5, AOAH, AP3D1, APEX2, AQP8, ARHGEF26, ARMC3, ARMH1, ASB14, ASZ1, ATE1, ATM, ATOSA, ATP10B, ATP11C, AXIN1, BICD2, BPIFA3, BPIFC, BPNT2, BRD1, BSN, BZW1, CACNA1G, CACNA2D2, CANX, CARHSP1, CARNS1, CASP8AP2, CBR3, CC2D2A, CCDC110, CCDC66, CCDC88C, CCDC92, CCDC97, CCNT2, CCT8, CD44, CD6, CDH1, CDH12, CDH4, CDKL2, CERS3, CFAP69, CIB2, CKAP2L, CLASP2, CLGN, CLPTM1, CLXN, CNDP2, COL15A1, COL1A2, COL22A1, COL3A1, COL7A1, CPA1, CPT2, CRACR2A, CRISP2, CSF1R, CSGALNACT2, CSMD2, CSRNP3, CTC1, CTDP1, CYP1A1, CYP7B1, DACT2, DAGLB, DCHS1, DDX1, DDX17, DEPDC1B, DGKE, DHX9, DNAH8, DOP1A, DRC4, DRC5, DSC3, DSEL, DUSP9, ECM1, EDRF1, EFHB, EHMT1, EIF3A, EIF4G1, EIF4H, ELK1, EMILIN3, EML4, ENPP4, ENTREP1, EPAS1, EPB41L2, EPG5, ERBB3, ETS2, EVPL, F10, FAM135A, FAM13A, FAM81A, FASTKD4, FAT4, FBP1, FLAD1, FNBP4, FNDC3B, FRMD4B, FRMD8, GABRR2, GALC, GALNT11, GANAB, GEMIN5, GLI3, GLMP, GOLGA1, GOLGA3, GP6, GPAT2, GPR37, GPT, GRIN2B, GRM5, GTF3C1, HAO1, HDAC4, HK3, HMGXB3, HOOK1, HSP90AA1, HSPG2, HTT, IARS2, IFT172, IGF2R, IL17RA, ILDR1, INCENP, INPP5F, INTS6, JMJD1C, JPH3, KANSL1L, KARS1, KATNIP, KBTBD12, KCNA10, KCNH7, KDM8, KIF13B, KLHL18, KLHL40, KLK6, KMT2C, KMT5B, KRT4, LAMA2, LAMC2, LAS1L, LGSN, LINGO4, LIPA, LIPT1, LMNB1, LMO7, LOXL2, LPO, LRAT, LRIT1, LRRC18, LRRK1, LRSAM1, LRWD1, LTN1, LYST, MAP3K14, MAPKBP1, MBD1, MBTPS1, MCM3AP, MCMDC2, MDFIC, MED13, MEGF6, MFHAS1, MIB2, MICU1, MOV10, MPL, MROH2B, MRPS15, MRPS31, MTERF2, MXD1, MYBPC2, MYL1, MYO10, MYO9A, MYOM3, N4BP3, NAF1, NBEAL1, NCAPD2, NCF2, NISCH, NME3, NNT, NOD2, NOL10, NOL9, NPFFR2, NUAK2, NUDT14, NUP205, NUP210L, NUP43, OGDHL, OSMR, P4HA3, PADI4, PAF1, PANK4, PAPPA2, PARD3B, PAXBP1, PDCL, PDE1C, PHKG2, PHLDB2, PHYHD1, PI4KB, PIBF1, PIGG, PIGR, PIK3IP1, PIK3R5, PKHD1, PKN3, PLCE1, PLEKHA7, PLOD1, PLOD3, POGLUT3, POLA2, POLD1, POLR1A, POLR1E, PPFIA4, PPIL6, PPP1R27, PRCC, PRDM14, PRSS27, PRSS38, PTGR1, PTH1R, PTPRJ, RAB11FIP5, RAB9A, RAD17, RANGAP1, RASGRP1, RBFA, RBM44, RERGL, RGS13, RIC8A, RIF1, RINL, RIPOR3, RNF146, RNF2, RNF20, ROCK2, RPGR, RPN2, RPRD2, RRBP1, RRP15, RTN4IP1, RUBCN, RXFP2, SALL3, SART1, SAXO4, SBF1, SBF2, SCAF11, SCAMP2, SDK2, SEC16A, SELE, SERINC3, SETD2, SETD6, SFSWAP, SFTPD, SGPP2, SH2D3C, SH3TC1, SIK2, SIK3, SKA2, SKIC3, SLC11A2, SLC12A5, SLC16A7, SLC24A2, SLC27A4, SLC28A1, SLC35E1, SLC38A11, SLC38A2, SLC7A1, SLIT3, SMARCAL1, SMC1B, SMYD1, SNX19, SPATA16, SPDYA, SRL, STAG3, STIL, STK36, STPG1, STRAP, STXBP4, SUN3, SYDE2, SYNGR4, SYTL5, TANC1, TANGO2, TARBP2, TBX10, TC2N, TDRD9, TEDC1, TENT5C, TGFBRAP1, TIPE1, TJP3, TLR6, TMEM131, TMEM150A, TNFAIP2, TOP2B, TOPAZ1, TP53BP1, TRAFD1, TRAK2, TRIM29, TRIM45, TRMT10B, TRPM8, TSPO, TSSK6, TTC21B, TTC27, TTI2, TTYH2, TYK2, TYR, UBXN4, UFSP2, UGGT1, UGGT2, UNC13D, USP1, USP43, USP50, VARS2, VGF, VMP1, VPS50, VWA5B2, WIPI1, WNK1, WNK3, YDJC, ZC2HC1C, ZDHHC3, ZFPL1, ZFYVE26, ZNF236, ZNF275, ZNF451, ZNF462, ZNF629, ZNF639, ZNF750, ZNF804B, ZNF830, ZPLD1
Column: mmc5.xlsx-Table_S4-Unnamed_50; mmc5.xlsx-Table_S4-Unnamed_51

Genes (249): A4GNT, AASS, ABCB8, ABHD11, ABLIM3, ACO1, ADAMTSL2, AGPAT4, AHI1, AIF1, AIFM3, AKAP13, AMACR, ANKRD33B, AP2A2, AP4E1, APOB, APTX, AREG, ARFGEF3, ARHGAP17, ARHGAP28, ARHGAP44, ARHGEF16, ARID5A, ATP7B, BDKRB2, BLTP3A, BSN, C10orf71, C1QL4, C4BPA, CA5A, CACNA1E, CAPNS1, CCDC172, CCDC59, CCNA2, CD180, CD2AP, CENPC, CEP131, CFI, CIT, CLCN1, CMA1, CNKSR1, CNTRL, COL15A1, COL18A1, CPQ, CPT1B, CROCC, CSE1L, CSGALNACT1, CSMD2, CTDP1, CUL7, CUX2, DDRGK1, DDX10, DERA, DHX38, DLD, DLGAP5, DOK6, DRC5, DRC9, DTHD1, ECEL1, ECI1, EFNA1, EHD1, ELP5, ENPP4, EP300, EPB41, ERBB3, ERBB4, ERP27, ESCO1, F2RL1, FAM13B, FAM20C, FAM3B, FECH, FHIP2A, FHOD1, FNDC7, FOXM1, FRMPD1, FSCN2, GAPDHS, GARNL3, GCC2, GEMIN4, GIGYF2, GRIN2C, GRIP2, GRM4, GRM8, GZMK, HCST, HDHD3, HEATR5A, HERC4, HIF1A, HSD17B8, HSF4, HTT, IFT54, IFT74, IL12A, IL23R, IRF9, IVD, KANK3, LAMA2, LARS2, LGALS3BP, LGSN, LONP1, LRP8, LYPD4, LYPD6B, MAL2, MECR, MNT, MTMR7, MVD, MYBBP1A, MYL4, MYO5C, NAT10, NDUFAF4, NEK1, NEXMIF, NLRC5, NMT2, NMUR1, NOL10, NOTCH2, NPFFR2, NR4A1, NUAK1, NUBP1, NUP210, OGDHL, P2RX7, PAPLN, PARD3B, PARP9, PDCD11, PDE6A, PDK2, PEX1, PHF3, PKHD1L1, PLA2G6, PLCG2, PLCH1, PLEKHH1, PLIN4, POLE, POMC, PPDPF, PPP1R14A, PRF1, PRMT7, PRMT9, PROS1, PRRC2C, PTPRK, QTRT2, RAVER2, RBBP8, RBM19, RCN3, RDH11, RFTN1, RIC1, RICTOR, RIMS4, RNF17, RYR1, SCAF11, SCN10A, SEPSECS, SERPINA6, SETX, SH3D19, SHROOM4, SLC15A4, SLC22A3, SLC24A2, SLC28A1, SLC2A1, SLC2A10, SLC2A6, SLC38A12, SLC66A2, SLC6A19, SLK, SMIM20, SMPDL3A, SMYD5, SOAT2, SPAG5, SPDEF, SPTA1, SPTB, ST14, SYCN, TECPR1, TECR, TFF2, TFRC, TGM3, TMEM184B, TMEM51, TMPRSS11D, TMTC4, TOGARAM1, TRANK1, TRAPPC12, TSC2, TSC22D1, TSHZ2, TTC8, TTLL12, TTLL7, UQCRQ, UTP3, VIT, VPS13C, VPS9D1, VWF, WNT2, XKR7, XRN1, YEATS2, ZBTB40, ZDHHC4, ZNF236, ZNF48, ZNF791, ZNFX1, ZP2, ZUP1
Column: mmc5.xlsx-Table_S4-Unnamed_55; mmc5.xlsx-Table_S4-Unnamed_56

Genes (267): ABCA12, ABCD3, ACKR3, ADAD1, ADAM9, ADAMTS1, ADAMTSL2, ADGRF5, ADM, ADPRS, AFAP1, AKAP9, ALDH1L1, ALDH3A1, ALPK3, APOBEC2, ARFGEF2, ARID4A, ARID4B, ARID5B, ARL9, ARVCF, ASB17, ASB2, BAIAP2L1, BAZ1A, BCO2, BLNK, BMP10, BRINP1, BUB3, C7, CA14, CA5A, CACUL1, CARMIL1, CARS1, CCDC171, CCDC80, CCDC88B, CCNF, CCNG1, CDC45, CELSR2, CEMIP2, CENPM, CEP350, CEP78, CERK, CERS4, CHGB, CLSTN1, CNTRL, COL22A1, COL6A6, CRYL1, CWF19L2, CYP17A1, CYTH4, CYTIP, DCPS, DEPDC1, DISP2, DISP3, DNASE1L1, DNTTIP1, DOK2, DPCD, DPM3, DSTYK, EEF2K, ELL, ENPEP, EPDR1, EPG5, EPHA3, EVPL, F2, FAM151A, FAM20C, FAT4, FHIP2B, FNBP4, FSD2, FURIN, GCC2, GCM2, GDF10, GFPT2, GLRA2, GM2A, GPR137B, GRAMD1C, GRIP2, GSS, HABP2, HCRTR1, HIPK3, HIVEP2, HKDC1, HLTF, HOXB13, HSD17B12, HSPG2, IMMT, ITGA11, JADE1, KAT6B, KCNA10, KCNH3, KCNRG, KERA, KIAA1614, KMT2C, KMT2E, KRI1, KRT78, LAMA4, LAMB3, LDLR, LRCH3, LRRC40, LRRK2, LVRN, MAB21L3, MAGI3, MARCHF8, MAST4, MCM10, MCOLN3, MDM4, MEGF10, MGARP, MPG, MTG2, MTMR12, MTO1, MYBPC1, MYL2, MYO10, MYOC, MYOT, NABP2, NCKAP5L, NDC80, NDUFS5, NGF, NME8, NOC4L, NOP14, NOXO1, NRAP, NSUN6, NUDT18, NUDT5, ODF1, OLFML3, OSBP, OSMR, P2RX3, PAPPA2, PDCD1, PDE10A, PDE4DIP, PDIA2, PEAK1, PGM2, PHLDB2, PIEZO2, PIK3C2B, PITPNM3, PLXNC1, PLXND1, POLD1, POLK, POLR1A, PPARD, PPIE, PPP4R3B, PRDM1, PRSS38, PSAT1, PSMB5, PTPRA, PTPRB, PUM3, PXK, RAB44, RACGAP1, RADX, RBP3, REV1, REV3L, RGS21, RHBDD1, RIC1, RNF216, RTL6, SACK1B, SAMM50, SASH3, SCARB2, SCN10A, SDHA, SEC16A, SEC24B, SENP1, SERINC3, SERPINA5, SERPINE1, SETDB1, SETX, SEZ6L2, SIT1, SLC13A1, SLC25A53, SLC2A4, SLC38A1, SLC4A3, SLC60A1, SLC7A1, SMAP1, SMC5, SPAG9, SPC24, SPTBN2, STAT6, STYXL2, TADA2A, TAF4, TBX21, TDO2, TECTB, TET3, TFRC, THSD7A, TIMP4, TM7SF3, TMEM131, TMEM131L, TMEM62, TMEM63A, TMEM63C, TMPRSS4, TP53, TRHR, TSC2, TSPYL2, TTC39A, TTI1, UBTF, UQCC1, UQCRC1, USHBP1, VAPB, VAV1, VWF, WASF2, WDFY4, WDR6, XPNPEP2, ZC3H8, ZNF142, ZNF280D, ZNF318, ZNF451, ZNFX1
Column: mmc5.xlsx-Table_S4-Unnamed_60

Genes (266): ABCA12, ABCD3, ACKR3, ACTL10, ADAD1, ADAM9, ADAMTS1, ADAMTSL2, ADGRF5, ADM, ADPRS, AFAP1, AKAP9, ALDH1L1, ALDH3A1, ALPK3, APOBEC2, ARFGEF2, ARID4A, ARID4B, ARID5B, ARL9, ARVCF, ASB17, ASB2, BAIAP2L1, BAZ1A, BCO2, BLNK, BMP10, BRINP1, BUB3, C7, CA14, CA5A, CACUL1, CARMIL1, CARS1, CCDC171, CCDC80, CCDC88B, CCNF, CCNG1, CDC45, CELSR2, CEMIP2, CENPM, CEP350, CEP78, CERK, CERS4, CHGB, CLSTN1, CNTRL, COL22A1, COL6A6, CRYL1, CWF19L2, CYP17A1, CYTH4, CYTIP, DCPS, DEPDC1, DISP2, DISP3, DNASE1L1, DNTTIP1, DOK2, DPCD, DPM3, DSTYK, EEF2K, ELL, ENPEP, EPDR1, EPG5, EPHA3, EVPL, F2, FAM151A, FAM20C, FAT4, FHIP2B, FNBP4, FSD2, FURIN, GCC2, GCM2, GDF10, GFPT2, GLRA2, GM2A, GPR137B, GRAMD1C, GRIP2, GSS, HABP2, HCRTR1, HIPK3, HIVEP2, HKDC1, HLTF, HOXB13, HSD17B12, HSPG2, IMMT, ITGA11, JADE1, KAT6B, KCNA10, KCNH3, KCNRG, KERA, KIAA1614, KMT2C, KMT2E, KRI1, KRT78, LAMA4, LAMB3, LDLR, LRCH3, LRRC40, LRRK2, LVRN, MAB21L3, MAGI3, MAST4, MCM10, MCOLN3, MDM4, MEGF10, MGARP, MPG, MTG2, MTMR12, MTO1, MYBPC1, MYL2, MYO10, MYOC, MYOT, NABP2, NCKAP5L, NDC80, NDUFS5, NGF, NME8, NOC4L, NOP14, NOXO1, NRAP, NSUN6, NUDT18, NUDT5, ODF1, OLFML3, OSBP, OSMR, P2RX3, PAPPA2, PDCD1, PDE10A, PDE4DIP, PDIA2, PEAK1, PGM2, PHLDB2, PIEZO2, PIK3C2B, PITPNM3, PLXNC1, PLXND1, POLD1, POLK, POLR1A, PPARD, PPIE, PPP4R3B, PRDM1, PRSS38, PSAT1, PSMB5, PTPRA, PTPRB, PUM3, PXK, RAB44, RACGAP1, RADX, RBP3, REV1, REV3L, RGS21, RHBDD1, RIC1, RNF216, RTL6, SACK1B, SAMM50, SASH3, SCARB2, SCN10A, SDHA, SEC16A, SEC24B, SENP1, SERINC3, SERPINA5, SERPINE1, SETDB1, SETX, SEZ6L2, SIT1, SLC13A1, SLC25A53, SLC2A4, SLC38A1, SLC4A3, SLC60A1, SLC7A1, SMAP1, SMC5, SPAG9, SPC24, SPTBN2, STAT6, TADA2A, TAF4, TBX21, TDO2, TECTB, TET3, TFRC, THSD7A, TIMP4, TM7SF3, TMEM131, TMEM131L, TMEM62, TMEM63A, TMEM63C, TMPRSS4, TP53, TRHR, TSC2, TSPYL2, TTC39A, TTI1, UBTF, UQCC1, UQCRC1, USHBP1, VAPB, VAV1, VWF, WASF2, WDFY4, WDR6, XPNPEP2, ZC3H8, ZNF142, ZNF280D, ZNF318, ZNF451, ZNFX1
Column: mmc5.xlsx-Table_S4-Unnamed_61

Genes (91): ADAM11, ADAM33, AOAH, AP3D1, APAF1, ARHGAP29, ARHGEF40, ARVCF, ASCL4, BACH2, CCDC38, CDC42EP2, CHD3, CSF1, CUL9, DAP3, EFS, EGR1, FAM91A1, FANCD2, FBXL16, FBXO10, FBXO38, FOXK2, FRY, FUS, GAS2L3, GATAD2B, GCNT1, GEMIN5, GFM1, GIN1, HESX1, HUWE1, IVD, KLHL38, LCT, LENG8, LGALS3BP, LRRC15, LRRC7, MKS1, MMP28, MRPS26, NCOA2, NFKBIB, NGLY1, NUB1, NUDC, NUP107, NUP210, OTULIN, PDGFD, PDS5B, PHF10, PHF20L1, PIGG, PIK3R6, PKHD1L1, PLA2G4D, PLCB2, PLCG2, PLOD2, PMS1, POGZ, POLE, PPFIA4, PRRC2C, PTGDR, PTGS2, PXMP4, SETD7, SGCA, SLC18A1, SLC20A1, SLC24A3, SLC25A38, SP7, SPATA6, SPMAP1, SULT4A1, TCP1, TGFBRAP1, TLR7, TMEM94, TNP1, UFD1, WWC2, YTHDF3, ZBTB40, ZFAND1
Column: mmc5.xlsx-Table_S4-Unnamed_65; mmc5.xlsx-Table_S4-Unnamed_66

Genes (448): ABCA5, ABCG5, ABHD18, ACKR4, ACSL5, ADA, ADAMTS12, ADAMTS16, ADD1, ADGRA2, AGRN, AGTPBP1, AKAP6, AMHR2, ANKLE1, ANKRD22, ANKRD39, ANO6, AP3B1, APCDD1, API5, APOB, APOH, AQP8, ARHGAP17, ARHGAP20, ARHGAP21, ARHGAP35, ARHGAP9, ARHGEF10L, ARHGEF12, ARHGEF2, ARMCX2, ARSA, ASB12, ASZ1, ATL1, AXIN1, B4GALT4, BACH1, BAIAP3, BBS10, BBS9, BCAP29, BCAR1, BCO1, BICRAL, BLTP3A, BMAL2, BMP5, BPIFC, BST1, C1QTNF6, C5, C7, CACNA1I, CAD, CAPN5, CARMIL1, CASKIN2, CAST, CCDC68, CD3G, CDC42BPB, CDK5RAP3, CDK6, CENPN, CENPX, CEP170, CEP350, CEP89, CHCT1, CHDH, CIZ1, CMPK2, COL12A1, COL15A1, COL3A1, COL4A2, COL6A6, COXFA4L3, CPT2, CREBRF, CROCC, CSF3, CTH, CTSW, CYP27B1, DCBLD1, DDX1, DENND1A, DENND4C, DHCR24, DIRAS1, DKKL1, DMRT1, DMRT2, DNA2, DNAAF9, DNER, DNMT1, DNPEP, DOCK8, DOP1A, DRD3, DSG3, DYNC1I1, DZIP1, E2F1, E2F7, ECD, ECHDC1, EDC4, EFHC1, EHD4, EIF3H, EIF5B, ELOVL5, EMC1, EML3, EMP2, ENPEP, ENTPD3, EPC1, EPG5, EPHX3, ERCC6L, ESF1, ESR2, ESYT3, EVC, EXO1, EXOSC2, F11R, F13A1, F9, FAM216A, FBH1, FBXO34, FBXO47, FLAD1, FOXJ1, FOXN1, FRMD4B, FYB1, GHR, GK5, GORASP2, GPATCH3, GPR149, GPR4, GRAMD1A, GRAMD1C, GRID2IP, GRIP2, GRK1, GTPBP3, GUSB, H6PD, HAGH, HAUS5, HCAR1, HCN3, HDDC3, HERC4, HES6, HK1, HOXB13, HPS1, HTATSF1, HTT, HUNK, HYAL4, ICAM5, IGSF11, IGSF9, IKZF1, IL24, IL7, IQCE, IRAG1, IRX2, IZUMO3, JADE1, KANK3, KCNG4, KCNH3, KCNU1, KIAA0586, KIF13A, KIF1C, KIF26B, KIF5A, KLHDC7A, KLHL6, KLK6, KMT2C, KRT4, LAMA2, LAMA3, LAMP2, LCT, LDLR, LGR4, LIMA1, LIPK, LLGL1, LMBRD1, LNPEP, LRRC18, LRRK2, LUM, LYL1, MAML2, MAP4K1, MARF1, MCOLN1, MERTK, MET, METTL4, MGAT5, MICAL1, MICAL2, MLC1, MLIP, MME, MMS19, MOK, MOV10L1, MPO, MRPL3, MS4A2, MTG2, MTMR12, MTRES1, MVD, MYBPC3, MYO18B, MYO1C, NAALAD2, NAV3, NCF2, NECAP1, NEK2, NFATC1, NFKBIB, NGFR, NHSL1, NLE1, NMT2, NOC3L, NOD2, NOTCH2, NPHP4, NPHS1, NRDE2, NSD1, NUCKS1, NUP155, NUP210L, NXPE3, NYAP2, ORC6, OTUD7B, OXR1, PADI1, PALD1, PASK, PCF11, PCM1, PDSS1, PDXK, PEF1, PICALM, PIGO, PIK3C2B, PIWIL4, PJA2, PKD1, PLAGL1, PLBD1, PLCB4, PLCG2, PLEKHG4, PLEKHH2, PLEKHS1, PLOD1, PNLDC1, POLR3G, POPDC2, PPP1R16A, PRMT2, PSPN, PTCD2, PTCH2, PTGFRN, PTPDC1, PTPN23, PUS1, PYGL, RABGGTA, RAD1, RARS1, RASL11A, RASSF4, RBM19, RCBTB1, RFESD, RGL2, RGR, RHPN2, RIC1, RIN3, RIOK3, ROS1, RPGRIP1L, RPS6KC1, RPTOR, RREB1, RRP1, RRP12, SAG, SCAF11, SCML2, SCN10A, SDF4, SECISBP2L, SENP5, SERPINF2, SHF, SIGLEC1, SIMC1, SKIC3, SLC16A13, SLC19A2, SLC25A39, SLC36A2, SLC38A7, SLC39A13, SLC39A6, SLC5A8, SLC6A12, SLIT1, SMC5, SMCR8, SNAPC2, SND1, SPAG17, SPSB3, SPTLC3, SSUH2, STAB2, STIL, STK36, STK4, STX18, SUCO, SUGP2, SVEP1, SYCP2, SYNE3, SYNJ2, SYNRG, SYTL5, TACC2, TARBP1, TARS2, TBC1D25, TBC1D32, TBX6, TBXT, TDP2, TDRD6, TEP1, TFR2, TGM2, TIMMDC1, TIPE1, TJP3, TLR3, TMEM129, TMEM131, TMEM131L, TMEM62, TMF1, TMIGD1, TMPRSS15, TMPRSS9, TNC, TNS4, TONSL, TOPBP1, TPCN1, TPCN2, TPD52, TRAPPC11, TRIP13, TSC1, TSHB, TSPAN13, TTBK2, TTC21B, TTF1, TTLL1, TUBGCP5, TULP4, TXNDC11, UACA, UBAC1, UBAC2, UGGT2, UMPS, UQCRFS1, URB1, UROC1, USHBP1, USP16, USP20, USP37, USP42, VEGFC, VILL, VMO1, VPS13C, VSIG2, VSX2, WDFY4, WDR19, WDR43, WDR46, WIPI2, WNK1, WWC1, XDH, XKRX, XRCC4, XRN2, YIPF5, ZC3H3, ZCCHC8, ZDHHC12, ZFC3H1, ZFYVE27, ZNF236, ZNF451, ZNF518A, ZNF804A, ZUP1
Column: mmc5.xlsx-Table_S4-Unnamed_70; mmc5.xlsx-Table_S4-Unnamed_71

Paper: PMC8980745 (part 27 of 35)
